Paper: PMC9883167
Gene lists read by software from the paper's tables and supplementary files (Rummagene). Names were converted to human gene symbols, whatever the organism studied; row order is not kept.

Column: 41388_2022_2563_MOESM3_ESM.xlsx-DEGs-Unnamed_1; 41388_2022_2563_MOESM4_ESM.xlsx-DEGs-Unnamed_1; 41388_2022_2563_MOESM2_ESM.xlsx-DEGs-Unnamed_1
Caption: To get a more general view of the impact of R-RAS**2**  Supplementary Table 2
Genes (548): HOXB7, LHX8, CBR1, RAD51B, BCL6, ITM2B, ALKBH5, IL1RAPL2, PLA2G3, PDK2, PCDHB8, QPCT, TRPS1, C1orf21, GALNT17, LMO7, GABRR3, PLK2, RGS16, TCF4, POTEC, PCDH18, CSRP2, POTED, BMP4, GAS2L3, MMRN1, STOM, ATL1, FOLH1, KRT18, NAXE, KIRREL1, CLDN6, SATB1, PLD3, RTTN, TXK, USP38, SACK1H, MLIP, CPE, MBNL3, CD99L2, NRG1, MLH1, WDR17, HSPB1, MAB21L1, RHOBTB3, H6PD, CACNA2D1, PLOD2, NCAM2, IER3, ETV1, TMSB15B, LPAR3, BEX1, RNF125, GLA, RAPGEF2, TMT1B, SPRED1, TRIM2, PROCR, HOXB2, CHMP2A, SCN7A, SUGT1, SEMA3E, ASB5, PPFIBP2, MAD2L1, KRT8, GNAZ, PRKG1, DIO2, ADAMTS1, ING3, NR2F2, ALX1, SLIT3, BCKDHB, ITGA8, SHISAL2B, NR6A1, BOC, ANXA3, DCLK1, EMP1, SPOCK2, TRPM3, HEY1, RNPC3, ZNF398, RGS5, SLC2A3, H2BC7, POPDC3, GALNT7, SUN3, LPIN2, RGS2, TXNIP, P4HA1, CKAP4, SERPINB9, HOXB9, COL5A2, CNPY4, VAMP2, APOE, TMTC2, TNNC1, KCNJ2, PACRGL, HTR2B, ZNF577, PTER, SPRY1, MFAP2, NF1, RFPL4A, TPK1, SLC25A46, GASK1B, ETS2, MEST, MYB, NRG4, PKIG, SUCNR1, ARPP21, TRPC4, GLUL, PAX6, RRAS2, HOXB6, APOC1, PRCP, GMDS, MIOS, SAMSN1, SPAG16, SLC44A2, TSPYL1, THBS1, SINHCAF, LIPG, TACR3, GCG, MR1, GPATCH2, HNMT, TGFBR2, PDGFC, FXYD5, PGF, NRXN1, NR1D2, STEAP1, NES, OGFRL1, CEMIP2, HS6ST2, SAT2, CUX1, COL19A1, ZNF397, ADAP2, DCN, ATP8A1, RGPD4, C11orf87, CYB5A, TLX3, SLITRK6, ST3GAL6, LGALS8, TOX, CCDC178, ERP27, RMDN2, TMSB4X, RTKN2, ZNF827, RGS20, VEGFC, EDIL3, DLG2, DUSP6, CRIP2, MFAP4, SEMA3C, PDGFRA, ELP4, TENT5A, RGL1, ZNF532, CALHM5, FMO5, SLC2A14, CBLN2, ANO3, FXYD1, VEPH1, ESRRG, FAM111B, CRYBG3, FOXC1, FLRT3, NT5C2, CHD3, MGP, PPIC, ENC1, CAV1, SYPL2, CUL7, POU1F1, EGR1, VGLL3, ERBB4, CDH10, NOX4, CTSZ, PAX9, SPRY2, TMCO4, PRTFDC1, PTGR1, FAM20C, TMSB15A, BCL11A, TNS2, DECR1, HIVEP2, SHROOM3, SNAI2, GRB14, THSD7A, SH2D4A, PLXDC1, DOK6, S100A3, CFH, RTN4, TNFRSF10D, ZDHHC2, ABCA5, LRRN3, RARB, GRIN3A, BASP1, GABRG2, CABCOCO1, TCF24, KCNQ5, WBP1L, LGALS1, SLC30A4, RIOX2, KBTBD8, VMO1, GPC5, AGMO, FUCA1, DSC2, MUC15, IGFBP3, NR2C1, PCGF5, LUM, FGFR2, TTLL7, FBXO15, CDK15, GSG1, KERA, NTS, PI15, FUCA2, ANKRD30B, IFI44L, UBL3, KCNT2, MDK, TDRD7, SLC3A1, MAB21L2, PCYT1B, SLIT2, NIBAN1, HAPLN1, SLC27A6, PRTG, FSCN1, PLXNC1, DDR2, LEMD3, TANK, HPGD, GCNT2, JAG1, PITX2, MMP1, GFY, ASXL3, TRIM6, RANBP10, MNX1, ZNF185, FABP3, ARL6, NUCB2, PCDH17, RSPH4A, GSTM2, BCAS3, PDE1A, SPARC, PTH1R, EYA1, POPDC1, TYRP1, WRAP73, FOXG1, GPM6A, CORIN, RIMS1, ETNK2, SELENOP, NAP1L3, DSE, NPFFR2, PCTP, ZNF354C, PCDHB16, CSF1, OR7D4, ROBO1, CPED1, LURAP1L, LMO4, RBPMS, RBMS3, RRP15, PLA2G4A, LRP11, SEMA3D, GTPBP8, COLGALT2, ZNF426, CFHR3, MGAT4C, NDST4, EDA2R, C12orf75, MME, GREB1L, ZNF608, PLEKHA1, ZFP36L1, KCND2, DMD, SEMA3A, LMO3, MAN2B2, COL11A1, GPER1, ITGAV, EHD3, CD36, GOLGA8M, ZC3H15, BST2, SCN9A, ST8SIA6, SESN3, MGARP, PLEKHA5, BRINP3, PBX1, MXRA8, BMP7, UNC5C, LIN28A, CD53, NEXMIF, HTR1F, FABP5, DBNDD2, SPATS2L, LRIG3, PCDH10, UBE2E2, ARMC9, HOXB5, CALHM4, TSPAN12, KLHL14, RFPL4AL1, SLC16A4, LYPD6B, MXI1, AARD, PPP1R3D, S100A10, AHI1, TM4SF1, GSTM4, CECR2, IFITM1, SLC7A5, FREM2, AGAP2, MEOX2, TFAM, MANSC1, PARM1, GABRB3, B3GNT5, DENND11, MDGA2, IPPK, ANXA1, NFIX, DKK1, SORT1, CRISPLD1, CCDC102B, RNF150, PTGS2, ZFHX4, FIBIN, CHMP2B, CASD1, NPY1R, ATP2B1, ZFP69, TES, DNAJC24, CDKN2A, DMKN, CDC50B, BCAT1, LONRF1, MPPED2, SLC25A30, ZNF654, CBLB, CCDC122, ELOVL4, SEMA6D, KCNJ16, SMPDL3B, TMEM144, TM7SF2, SKAP1, KLHL4, TMED5, VPS28, EPHB2, GUCY1A1, MMP3, ANTXR1, SPRY4, POSTN, SUMF2, RGS1, GNB4, PARVA, ANK3, BICC1, ATRNL1, CRABP2, PLD1, COTL1, SERPINF1, STC2, C1D, FGF9, SCD5, CYB5R2, CDC42EP3, PYGM, SLC35F1, CLDN1, NBEA, TMEM38A, GJA1, SSX2IP, TLE5, DOCK11, DENND5B, SLC17A5, ERMAP, TRAPPC3L, MARCHF3, JMJD1C, ARID5B, SLC5A12, PYGL, TM4SF4, HES1, ME1, LRRC8C, PRNP, IMPA1, EXTL2, GGCT, INPP4B, ID1, IFITM2, STRA6, VCAN, MMP10, MGST1, MMP12, RHOBTB1, IFITM3, LBX1, NAALAD2, H3C8, LAMB1, DNM1, APH1B, TMEM88, CPT1A, P2RX5, C3orf38, SLC43A1, GABRA5, IFI6, PAQR3, SNCA, RAI14, CCR1, NFIB, CYSLTR2, PLBD1, LMNB1, EMP3, GABRA1, STEAP1B, IKZF2, EPHA3

Column: 41388_2022_2563_MOESM5_ESM.xlsx-Figure_6-Unnamed_0
Caption: Raw Data
Genes (15): ITGA7, MMP10, IFITM1, IFITM3, CLDN6, IFITM2, LAMB1, PARVA, MMP1, ITGA8, ITGA5, MMP3, ITGAV, MMP12, CLDN1

Column: 41388_2022_2563_MOESM5_ESM.xlsx-Figure_S4-Unnamed_0
Caption: Raw Data
Genes (18): IFNGR1, MMP12, CLDN1, LAMB1, IFITM2, CLDN6, IFITM1, IFITM3, IFNGR2, ITGA5, ITGA8, MMP3, MMP1, ITGAV, PARVA, IFNG, MMP10, ITGA7
